Gene lists read by software from the paper's tables and supplementary files (Rummagene). Names were converted to human gene symbols, whatever the organism studied; row order is not kept.

Genes (438): AACS, ACP1, ACTB, ACTC1, ADGRG4, ADISSP, ADNP, AGAP2, AHNAK, AIF1L, AIMP1, ALDOA, ALG11, ANKRD13C, ANLN, ANXA2, APBB1, APRT, ARGLU1, ARMC3, ARPC2, ASCC3, ASNS, ATL2, ATP1A2, ATP2A3, ATP6V1C1, ATR, ATRX, ATXN2L, BARHL1, BTBD7, BTF3, C12orf60, C6, CAMSAP1, CARD6, CBFB, CBX1, CBX3, CCDC121, CCDC124, CCDC50, CCDC93, CCNT1, CDC5L, CDH23, CDKL3, CENPC, CEP112, CEP290, CFAP45, CFAP54, CFAP58, CFDP1, CHMP2A, CHMP4B, CLASP1, CLIP4, CNGB1, CNNM2, COL6A5, COPS4, COPS7A, CPLANE1, CSNK2B, CSRP1, CTBP2, CTTN, CTTNBP2NL, CUL4B, CWC15, CXCL5, DAP, DCBLD2, DCLK3, DCP2, DDX42, DDX46, DHDDS, DHRS2, DHX37, DHX9, DIS3, DMD, DNAH10, DNAJC8, DNM1, DOP1B, DSP, DTD1, DYSF, EDF1, EDNRA, EEF1A1, EEF1G, EEF2, EFCAB5, EGR3, EIF2S2, EIF3D, EIF4E1B, EIF4G2, EIF4H, ELAC2, ELOA, ENO1, EP300, EP400, ERC1, ERCC2, ETV3, EVPL, EZH1, FAM120C, FAM50A, FANCD2, FEN1, FERMT1, FILIP1, FOXK2, FRAS1, G3BP1, GAPDH, GATAD2A, GCC2, GCN1, GFM1, GIMAP5, GLB1, GOLGA1, GOLGA6A, GTF2F1, GTF2H1, GTF2I, GTSE1, H2AC12, H2AC14, H2AZ2, H2BC11, H2BC13, H2BC14, H2BC17, H2BC18, H2BC21, H2BC3, H2BC5, H3C1, H4C1, HCFC1, HDAC1, HDAC2, HDGF, HDGFL2, HEATR5B, HELB, HIRA, HMGA1, HMGB1, HMGB3, HMGN1, HNRNPA1, HNRNPC, HNRNPD, HNRNPF, HNRNPH1, HNRNPK, HNRNPU, HOOK1, HSP90AA1, IER5, IFT52, IL17F, IL17REL, ILKAP, IRGQ, JMY, JPH2, JPT1, KBTBD2, KCNH1, KIAA0408, KIF16B, KIF1C, KIF23, KIF4A, KRT18, LARS1, LASP1, LIPJ, LMNA, LPIN3, LRP4, LRRC66, MAGEA10, MAGEB17, MAGOH, MAP2, MATR3, MBD2, MBD3, MED12, MED24, MGAM, MIA2, MID1, MKI67, MORC1, MOV10L1, MPHOSPH10, MSN, MTA1, MTA2, MTF2, MXRA5, MYCBPAP, MYH14, MYO1E, MYO5C, MYOM1, NAMPT, NAPG, NAV1, NCOA6, NDN, NDUFB9, NEK4, NEUROD6, NMT1, NOL7, NOLC1, NOM1, NONO, NOSIP, NOVA1, NPIPB3, NPM1, NR1H4, NRIP3, NRXN2, NSFL1C, NSMF, NUCKS1, NUCLEOLIN, NUDT21, NUP133, OR5H15, OR5M9, ORC3, OXR1, P2RX4, PABPN1L, PAICS, PARP1, PARP4, PARVG, PATL1, PAXBP1, PCBP1, PCBP2, PCDH15, PCLO, PCNP, PCNT, PDAP1, PDLIM1, PDLIM4, PFKM, PFKP, PGR, PHC2, PHF14, PHLDB2, PIP5K1B, PLCB4, PLD1, POGK, POLD1, POLD3, POTEB3, PPL, PPME1, PPP1CC, PPP1R11, PPP1R2, PPP1R2B, PRCC, PRDX1, PRKDC, PRKRA, PRMT5, PROCA1, PSIP1, PSMA7, PSME3IP1, PSME4, PSPC1, PTMA, PTMS, PTPN11, PTPN2, PTPRC, PUF60, PURG, RACGAP1, RALY, RAN, RB1, RBL2, RBM17, RBM22, RBM27, RBM39, RBP1, RCC2, RECQL, REST, RFC4, RNASEH2B, RNF213, RPA1, RPL14, RPL24, RPL29, RPL5, RPS6KA4, RSL1D1, S100A11, S100A6, SCAND3, SCEL, SCN11A, SEC63, SEPTIN7, SERPINA9, SET, SETDB1, SF1, SF3B1, SF3B2, SH3GL1, SIM1, SLC14A1, SLC15A2, SLC25A36, SLC27A4, SLC5A1, SLC7A5, SLTM, SMC3, SNAPC3, SNRPA, SNRPA1, SNRPE, SNW1, SOX5, SPATA18, SPTA1, SRBD1, SSB, STAG1, STMN1, STUB1, SUB1, SULT1E1, SUMO2, SYCP2, SYNE1, TAF1A, TAGLN, TAGLN2, TANGO6, TCOF1, TERB1, TES, TET1, THNSL1, THRAP3, THUMPD1, THYN1, TLCD3B, TLN2, TMA7, TMEM131, TMPO, TNFAIP2, TNIP3, TNKS2, TOP2A, TPX2, TRIR, TSGA10, TSPAN1, TSSC4, TTLL1, TTN, TXNDC2, U2SURP, UBA1, UBE2E1, UBE2E3, UBE2M, UFD1, UNC79, USP45, USP7, UTP14A, UTRN, VIM, VPS33A, VPS51, VRK3, WDR37, WDR64, XAB2, XCL2, XRCC1, YWHAB, YWHAE, ZC3H15, ZC3H4, ZFAND1, ZKSCAN3, ZMAT3, ZMYM2, ZMYND11, ZNF165, ZNF319, ZNF395, ZNF423, ZNF445, ZNF485, ZNF488, ZNF577, ZNF609, ZNF706, ZNF736, ZRANB2
Column: mmc2.xlsx-all_lac_sites-Symbol
Caption: the cytoplasm, particularly those involved in glycolysis, such as PFKP, ALDOA, GAPDH, and ENO1 (**Table S1**)  Table S1. All lactylated proteins identified by mass spectrometry, related to Figure 4A

Paper: PMC10753066
